Paper: PMC6917696 (part 2 of 2)
Gene lists read by software from the paper's tables and supplementary files (Rummagene). Names were converted to human gene symbols, whatever the organism studied; row order is not kept.

Column: 41467_2019_12917_MOESM6_ESM.xlsx-Per_over_Mac-Unnamed_0; 41467_2019_12917_MOESM6_ESM.xlsx-Per_over_Mac-gene_short_name
Caption: silico combining snRNA-Seq from each region. As a result, we obtained a list of 23**4**  Supplementary Data 4
Genes (202): YTHDC1, RTBDN, ADGRV1, NTM, PROM1, U2AF1, RPGRIP1, PTP4A3, KCTD7, GPR160, RASSF2, N4BP2L2, RRP1B, CACNA2D4, TMEM9, ANKRD18A, TRIB2, IMPDH1, FAM161A, PDC, PDE6A, BICDL1, ATP5MC1, PFN1, RHOT2, WNK2, RBP3, UNC119, ABCA7, GPX4, CA2, DDIT4, BIN1, SRSF10, YPEL2, TMED2, PIN1, TJP2, MTCL1, RPGR, MAK, HMGN1, RO60, IFI27L2, EYS, CRYAB, GNAT1, FZD3, NCOR1, PRDX2, OTX2, SLC2A1, PLEKHB1, LUC7L3, ID3, SRSF2, GNB1, ANKRD36, ANKRD36B, UQCR10, EPB41L2, RP1, SLC24A1, SOX4, PRPH2, PFKFB2, MEIS2, ARGLU1, CDHR1, ZBTB20, SETD5, SLC22A17, CABP4, CASZ1, STAC2, ANKRD26, AFF4, ABCA4, PAGR1, DIP2A, HMGN2, AHI1, PPEF2, GUCA1A, AIPL1, SCML1, RNF213, OAZ2, VASH1, SLC38A3, GPX3, JUNB, JMJD1C, RGS9, INTU, KDM5B, SLCO4A1, PCBP4, AKNA, PDE6G, PDE6B, USP34, MEF2C, SRRM2, GGA2, RPS9, USP2, DUSP1, RBM33, GET1, ADIPOR1, CAPN7, CROCC, PHC3, ARL13B, RDH8, VEGFA, PCBP2, RAD54B, NKTR, EPAS1, CATSPER2, TUT4, NRL, ANO2, ZNF875, PODXL, GOLGA3, ERO1B, PRCD, ULK1, BAZ2B, ARHGEF9, ARIH2, SLC26A2, NR2E3, CEP164, U2SURP, BTG2, CCNL1, ACIN1, RBBP6, H1-2, MEIS1, CNGB1, PCDH15, ABHD14A, FOS, SCAND1, PTPN13, RBM5, SAMD7, RIMS2, DDC, CHD7, R3HCC1, TOMM7, OSBP2, SLC7A5, PPP3R1, BHLHE41, IFITM3, PCP2, UBB, CEP112, HILPDA, BHLHE40, DDB1, GUK1, HES1, LMOD1, EEF1D, ANKRD33, ARL4D, SH3TC2, CRX, PXN, SORBS2, REEP6, RTL8C, SNTB2, JARID2, UNC80, TTC39C, EPS8, ZMYND19, WSB1, POU2F1, SRRM3, DYNC2I1, SPTBN5, RDH12, LRP2, RCVRN, LGALSL, SAG, ROM1, CABP5, ARMC9, DMD, CRYAA, SYNE2

Column: 41467_2019_12917_MOESM6_ESM.xlsx-Rod_macper_deg-Unnamed_0; 41467_2019_12917_MOESM6_ESM.xlsx-Rod_macper_deg-gene_short_name
Caption: silico combining snRNA-Seq from each region. As a result, we obtained a list of 23**4**  Supplementary Data 4
Genes (308): CPLX3, TSC22D3, THY1, CAPN7, CEP164, SNAP25, XPO1, KIF5C, NDUFV2, RPL26, LRRIQ1, NPTN, RTN3, SNRPD2, NFE2L1, ATP5PO, SPTAN1, MEIS2, SLC38A3, BHLHE41, KIF21A, ABHD14B, R3HCC1, YPEL2, TMEM138, EPB41, VDAC1, DSTN, TMEM9, UQCR10, RPGR, CTSB, INSIG1, RNF157, PSAP, USP22, TAGLN3, DYNC1LI2, LBH, DYNC2I1, JAK1, RAB6A, PXN, RLBP1, ZNF875, RPGRIP1, RAB6B, CANX, NDUFB6, TTC14, CD59, MAP1LC3B, EEF2, KLC1, SH3BGRL3, ADGRV1, GABARAP, CAMK2D, NARS1, PAFAH1B1, PCBP4, RRP1B, MDH1, ATP6AP2, PRDX2, BMPR2, USP2, ATP6V1A, CROCC, NAP1L1, HSPE1, RDH8, GNAS, PNN, GET1, CRYAA, TUBB2A, SNTB2, BAZ2B, TUT4, PSMA7, STMN3, DYNC1H1, DNAJA1, HES1, HSPA8, SV2A, APP, PCP2, DDX1, PRCD, KCNC2, DDIT4, TMED2, GPX3, PHYHIPL, PRXL2A, BEX3, ARHGEF9, BMERB1, SRRM2, PJA2, AFF4, CYFIP2, DCTN1, IGF2BP2, TRIM2, FAIM2, H1-2, BASP1, SLC25A3, CRX, ITPR2, DIP2A, DDC, CALM2, NKTR, TUBA1B, ABCA7, ATP5MG, CHGB, COX6C, RTN4, PCBP2, MGST3, MORF4L1, RABAC1, RAB2A, SRSF10, CADM1, ASAH1, GPR160, TUBB, VASH1, PLEKHB1, RBM5, ESRRG, PRDX5, ZFHX3, EPRS1, SAMD7, ARIH2, APC, LGALSL, COX14, SCD5, RPS9, CABP5, CADPS, CPEB4, PFKFB2, SHTN1, DYNLL1, HNRNPK, ANK2, MLLT11, GPX4, SYT11, RNF213, SPTBN5, LMOD1, USP34, REEP5, DNM1L, RAC1, NSG1, MYH10, MEF2C, RBM33, ANO2, KCTD7, TF, SUPT16H, ALKBH7, CRYAB, SH3TC2, ARL13B, PCP4, ATP6V1E1, TFRC, CISD2, TAOK1, PPIA, CA2, MRFAP1, RAD54B, DMD, MTCL1, RIMS2, TUBA1A, ATP5MC1, H2AZ1, ATP1B1, SLC2A1, PLCH2, CCNL1, ZC3H6, SLC38A1, NCOR1, GNG3, SEC11C, OSBP2, CDC50A, DUSP1, YWHAQ, KDM5B, DNER, EPB41L3, VPS35, CEP112, MAPT, ACOT7, EYS, PNMA2, CTSD, FZD3, CLTC, HSPA5, MSMO1, PDE6B, STAC2, UBE2D3, FDFT1, BCAP31, WASL, SLC7A5, TCEAL2, MAP9, MAP4, AKAP12, SLC24A2, GOT1, PREPL, PKN2, MARCKS, SRSF11, TRIM37, CDS2, JUNB, FAM161A, NDUFA13, HSPA12A, SLCO4A1, HINT1, VSNL1, CISD1, CALM1, KIFAP3, SCAND1, COX4I1, PRNP, DSP, DKK3, ANKRD18A, PTP4A3, SOD1, RTN1, EIF4G3, OAZ2, BHLHE40, CABP4, IMPDH1, ATP6V1G2, PPARA, MAP1B, NDUFA7, DST, SNCG, IFI27L2, TUBB3, RO60, ERO1B, ANKRD36, ARGLU1, YWHAB, PCMT1, TXN, PVALB, CYCS, PSD3, YWHAH, UBB, DNAJC6, TSPAN7, GUK1, SCN1A, TJP2, UNC80, NDUFAB1, INTU, NRCAM, NDUFB9, SH3BGRL2, ABHD14A, BPTF, ANK3, VEGFA, SPOCK2, RHOT2, PRUNE2, CEP126, PCDH9, NRL, TOMM7, CYP51A1, RASSF2, ARPP19, SCG5

Column: 41467_2019_12917_MOESM6_ESM.xlsx-MG_macper_deg-Unnamed_0; 41467_2019_12917_MOESM6_ESM.xlsx-MG_macper_deg-gene_short_name
Caption: silico combining snRNA-Seq from each region. As a result, we obtained a list of 23**4**  Supplementary Data 4
Genes (238): GDAP1, NCKAP1, PDE6B, KCNMA1, DSTN, JUNB, CANX, ACOT7, WNK2, EFR3B, ROM1, PTP4A3, ANKRD36B, PSMD7, EPB41L3, ID3, LDHB, SYT11, SLC24A1, NCOR1, RHO, RAB6A, RASGRP1, TRIM2, YWHAB, SCOC, PLEKHB1, RDH8, TUBB3, PCP4, FSTL1, NAV2, RDH12, MAP1LC3B, CALM2, IMPDH1, COX6C, KLHL8, PDE4D, SPON1, NEDD8, SRRM2, CYP51A1, CALM1, RNF213, CD59, PFKFB2, IMPG1, CDHR1, GPX4, PCP2, MLLT11, DNAJA1, GPM6A, XRCC5, TAF9B, SCD, STAC2, LRTM1, RTL8C, SNX10, PFKL, TMCO1, ARGLU1, BHLHE40, LGALSL, SSB, VSNL1, OTX2, CCT6A, CLGN, PDE6A, SLC24A2, SRSF10, NPTN, LUC7L3, RTN1, CHD2, MBTPS1, SMARCA1, PRXL2A, MKNK2, ABCA8, R3HCC1, JUN, BEX3, RPL10, JMJD1C, PRPH2, KCNB1, LMF1, HES1, TNRC6A, PSD3, TTR, COL11A1, TAGLN3, SCG3, CD9, NFIB, CASZ1, CAMSAP1, ATP6AP2, THY1, UGP2, ATP1B1, GPM6B, AQP4, NR4A1, PRUNE2, OSBP2, DMD, TUBA1A, HMGCS1, VDAC1, ZFAND6, PDC, PPP1R3C, APP, RAB7A, QDPR, DDC, SETD5, KDM5B, NDUFAB1, CABP5, SPOCK2, PRSS35, FLT1, SH3BGRL2, PRMT9, COL4A4, PVALB, RTN3, GUK1, RBM25, SH3GL2, POU2F1, OLFM1, KCNJ10, HSPA12A, LAPTM4A, NSG1, PXN, CRX, NARS1, WIF1, EPRS1, INSIG1, RCN1, GNG3, SUPT16H, UACA, MAP1B, CAPZB, SULF1, CTNNAL1, NDUFA6, INTU, N4BP2L2, SEMA3E, PCSK2, TRPC4AP, HUWE1, CD164, DGKD, RASSF2, DYNC1LI2, GNB3, FDFT1, RP1, SNAP25, CTSB, MYO3A, SPOCK1, RGS9, DIP2A, CABP4, PODXL, ZNF331, APC, BTG2, DIO2, REV3L, ARMC9, BMERB1, SIK1, LRP2, UNC80, SCG5, IPO7, RBBP6, MTCH1, FRZB, NKTR, HNRNPR, CSDE1, NRCAM, SOX9, CALD1, ZNF518A, FBXO21, SUGP2, ZBTB38, REEP5, NFE2L1, PSAP, ANXA2, NTRK2, PSMC5, NDUFB2, SORL1, SLN, SLC1A3, KDR, DENND2B, UBR2, YWHAH, HINT1, COL4A3, SPP1, RDH11, TSPAN7, KCNC2, SPTAN1, TUBA1B, GPR37, HSPA8, RAB6B, ERBIN, CLU, EPB41L2, TARDBP, ESRRG, ARL4D, MSMO1, DNER, GOLGA8A

Column: 41467_2019_12917_MOESM6_ESM.xlsx-BC_macper_deg-Unnamed_0; 41467_2019_12917_MOESM6_ESM.xlsx-BC_macper_deg-gene_short_name
Caption: silico combining snRNA-Seq from each region. As a result, we obtained a list of 23**4**  Supplementary Data 4
Genes (215): PSD3, ARGLU1, TUBB3, ARHGEF9, NDUFS1, ABCD2, SLC38A1, INTU, MAP1B, BASP1, ADD3, CLCN4, MAK, GUCY1B1, UGP2, FAM161A, SEC11C, FDFT1, CALM2, SLC2A1, GABRA1, ZFHX4, GOLGA3, CFAP36, CAMSAP1, GNGT1, MPP4, BMERB1, MPC2, AFF1, PTP4A3, ATXN10, SLC30A9, DDC, CRYAA, LNP1, PDE6A, EDIL3, ROM1, PRUNE2, MAP7D2, KIFAP3, ABHD14A, PODXL, GRM6, ID3, ATP1B1, PPP6R3, PXN, RPS9, NAPA, DNAJA1, CHGB, CEP164, NFE2L1, PDE6B, EPB41L1, APP, YTHDC1, DMD, CATSPER2, RO60, HES1, SRSF2, ZBTB20, NARS1, ACSL4, HDLBP, SSB, CLSTN1, COX14, HMGCS1, CALM1, NDRG1, EPB41L2, TF, CFL2, BCAT1, CTSB, STAC2, STMN3, PCP2, CABP4, DDX1, TUBA1A, PAGR1, RDH8, VSNL1, GSE1, TRIM37, ZEB2, LARP1, PCMT1, POU2F1, ZBTB44, CCT8, TMED10, SLC6A6, MAPT, ATP6AP2, DYNC1H1, LBH, PNMA2, SLC25A3, ANKRD33, PTPN13, HSPE1, N4BP2L2, TUBA1B, GGA2, SCG5, GNB1, RP1, NDUFS5, RASSF2, LUC7L3, PSMB6, CDKN1B, CAPNS1, ANKRD18A, GUCY1A1, EPB41L3, PVALB, SPOCK3, TANC1, GRIK1, MAP6, TUBB2A, USP48, NSG1, SH3BGRL3, VPS35, PRCD, VDAC1, PCP4L1, TTC14, TJP2, IDI1, PROM1, HINT1, CANX, SPTBN5, COX8A, GNAS, YWHAH, PSMC5, NAP1L3, PCP4, NAA38, ATP6V1G2, ATP6V1A, KCNB1, FEZ1, YWHAB, PRPH2, COX6C, ARIH2, IMPG1, VPS28, CGGBP1, ERO1B, ATP5PO, SAMD5, HSPA8, ZNF638, SNAP91, ANO2, DUSP1, JUNB, TSC22D3, CAPZA2, MLLT11, PLCD4, SRRM2, MORF4L2, PPP3R1, KDM5B, PHC3, ANK2, H2AZ1, GPX3, CNGA1, NKTR, HSD17B12, IMPDH1, VEGFA, RBM33, MDH1, DDB1, DNAJB6, RBPJ, ANXA2, SLC24A1, ECHS1, RTN1, SLC24A2, RHO, SORBS2, SLC38A3, SCG3, SPTAN1, RLBP1, TTC1, USP34, COX4I1, RPS3A, RARRES2, RTN3, GPR160, CCT7, DNER, SCN1A, THY1, DYNC1LI2, NRL

Column: 41467_2019_12917_MOESM6_ESM.xlsx-AC_macper_deg-Unnamed_0; 41467_2019_12917_MOESM6_ESM.xlsx-AC_macper_deg-gene_short_name
Caption: silico combining snRNA-Seq from each region. As a result, we obtained a list of 23**4**  Supplementary Data 4
Genes (71): SNCA, ALKBH5, GAD1, SPTBN5, RIMKLA, PDE6A, ENOSF1, ROM1, CHGB, SH3BGRL3, SLC24A1, SHPRH, SUMO1, SNX10, AZIN1, PCP4L1, PNMA2, CRX, COX8A, CACNA2D4, CDHR1, STX3, RTL8A, VASH1, SYT11, PSMD2, PRPH, DYNC1H1, B4GALT6, TJP2, FAM169A, FAR1, BPNT2, FAM161A, TDRD7, SPOCK3, PRPF8, CCT6A, HNRNPF, PSMD1, SOX4, RP1L1, RAD54B, PODXL, MTIF3, HILPDA, ANKRD33, GABRB2, IMPG2, PAM, PIN1, CEP170, CSTF3, ANO2, PDC, CABP5, KLHL18, SH3BP5, ABHD14A, IBTK, PDCD5, SRP72, CCDC191, SCD, LSS, IMPG1, KIF5C, ZYG11B, PRPH2, LMO4, PLEKHB1

Column: 41467_2019_12917_MOESM6_ESM.xlsx-common_macper_deg-Higher_in_Mac
Caption: silico combining snRNA-Seq from each region. As a result, we obtained a list of 23**4**  Supplementary Data 4
Genes (22): SYT4, EIF4A2, FABP3, LGALS1, SLC17A6, STMN2, NEFM, NRN1, NEFL, MAP1A, SPARCL1, DPYSL2, NDRG4, NEFH, MYO5A, UCHL1, DHCR24, INA, DYNLT3, TMSB10, HSP90AB1, AHNAK2

Column: 41467_2019_12917_MOESM6_ESM.xlsx-common_macper_deg-Higher_in_Per
Caption: silico combining snRNA-Seq from each region. As a result, we obtained a list of 23**4**  Supplementary Data 4
Genes (22): HMGN1, REEP6, AHI1, PPEF2, CNGB1, SEPTIN4, GUCA1A, PCDH15, AIPL1, UNC119, ABCA4, SYNE2, FOS, RCVRN, GNAT1, NR2E3, WSB1, IFITM3, RBP3, SAG, ZMYND19, PDE6G

Column: 41467_2019_12917_MOESM3_ESM.xlsx-Sheet1-Gene_Name
Caption: identified, each of which contained cells from all six samples (Fig. 2a, Supplementary Fig. **1**)  Supplementary Data 1
Genes (35): POU4F1, CLU, TUBB3, RBPMS, ONECUT1, ARR3, CNGB1, TPM3, VSX2, NEFL, GRM6, PDE6C, SLC6A1, SEPTIN4, OPN1LW, PDE6A, SLC24A1, NDRG1, PAX6, GLUL, GUCA1C, SEPTIN7, PDE6H, RHO, OTX2, SLC1A3, TRPM1, ATP1B1, GAD1, SLC17A6, RLBP1, ISL1, GAD2, HES1, GNAT1

Column: 41467_2019_12917_MOESM9_ESM.xlsx-retinitis_pigmentosa-ADIPOR1
Caption: dystrophy (CRD), and other retinopathies was obtained from the retnet (RetNet, http://www.sph.uth.tmc.edu/RetNet/) (Supplementary Data **7**)  Supplementary Data 7
Genes (86): DHX38, PCARE, ARL3, PRPF31, TRNT1, IFT140, CRB1, CRX, TULP1, USH2A, RGR, CLRN1, LRAT, FSCN2, NRL, MERTK, BBS1, PRPF3, RPGR, RLBP1, KIAA1549, SLC7A14, IFT172, RPE65, TTC8, KLHL7, CNGA1, RDH12, SNRNP200, RP9, PDE6A, PROM1, PRPF8, REEP6, ARL6, ARL2BP, BEST1, FAM161A, CNGB1, CYP4V2, CA4, SAMD11, ROM1, ARHGEF18, POMGNT1, EMC1, ZNF513, NEUROD1, RP1L1, BBS2, ADGRA3, IMPDH1, AGBL5, RP1, PDE6B, EYS, MVK, KIZ, PRPH2, RBP3, PRCD, CFAP418, SEMA4A, MAK, PRPF6, DHDDS, PRPF4, RP2, NR2E3, SPP2, ABCA4, IDH3B, ZNF408, RHO, TOPORS, OFD1, PDE6G, GUCA1B, CERKL, NEK2, HK1, SAG, AHR, IMPG2, HGSNAT, SPATA7

Column: 41467_2019_12917_MOESM9_ESM.xlsx-Other_retinopathy-BEST1
Caption: dystrophy (CRD), and other retinopathies was obtained from the retnet (RetNet, http://www.sph.uth.tmc.edu/RetNet/) (Supplementary Data **7**)  Supplementary Data 7
Genes (39): CDH3, CAPN5, FZD4, ASRGL1, CNNM4, OPN1SW, MVK, ITM2B, RGS9BP, PROM1, LRP5, MFRP, BEST1, OPN1MW, NDP, CNGA3, CYP4V2, RLBP1, NBAS, NR2E3, PGK1, OPN1LW, CNGB3, MTRFR, OAT, CRB1, PLA2G5, MT-ATP6, RB1, RCBTB1, ZNF408, TSPAN12, CACNA1F, RS1, RGS9, RBP4, CHM, MAPKAPK3, DMD

Column: 41467_2019_12917_MOESM9_ESM.xlsx-Leber_congenital_amaurosis-CRX
Caption: dystrophy (CRD), and other retinopathies was obtained from the retnet (RetNet, http://www.sph.uth.tmc.edu/RetNet/) (Supplementary Data **7**)  Supplementary Data 7
Genes (25): DTHD1, IFT38, LRAT, IFT140, GUCY2D, LCA5, IMPDH1, TULP1, RD3, IQCB1, RPGRIP1, PRPH2, CRX, KCNJ13, AIPL1, OTX2, CEP290, CCT2, CRB1, GDF6, RPE65, SPATA7, NMNAT1, CABP4, RDH12

Column: 41467_2019_12917_MOESM9_ESM.xlsx-Congenital_stationary_night_bli-GNAT1
Caption: dystrophy (CRD), and other retinopathies was obtained from the retnet (RetNet, http://www.sph.uth.tmc.edu/RetNet/) (Supplementary Data **7**)  Supplementary Data 7
Genes (15): CACNA1F, GPR179, CABP4, GNAT1, PDE6B, TRPM1, LRIT3, GRK1, GNB3, SAG, RDH5, RHO, SLC24A1, NYX, GRM6

Column: 41467_2019_12917_MOESM9_ESM.xlsx-Syndromic-ABCC6
Caption: dystrophy (CRD), and other retinopathies was obtained from the retnet (RetNet, http://www.sph.uth.tmc.edu/RetNet/) (Supplementary Data **7**)  Supplementary Data 7
Genes (73): WDPCP, PLK4, OFD1, PEX7, CC2D2A, OPA3, WFS1, POC5, ABCC6, TUB, IQCB1, LRP5, INVS, RDH11, MKS1, HMX1, SDCCAG8, CEP164, TREX1, ACBD5, HARS1, ZNF423, VCAN, TUBGCP6, PANK2, TUBGCP4, RPGRIP1L, INPP5E, TTPA, TRNT1, CEP290, SLC25A46, NPHP4, TMEM237, AHI1, WDR19, ADIPOR1, COL2A1, HGSNAT, COL9A1, MFN2, PAX2, KCNJ13, ELOVL4, AFG3L2, IFT81, FLVCR1, TMEM216, ABHD12, IFT140, PNPLA6, KIF11, PHYH, CLN3, PCYT1A, PRPS1, CSPP1, NPHP1, LAMA1, TIMM8A, PEX2, GNPTG, MTTP, JAG1, ADAMTS18, ATXN7, NPHP3, POC1B, ACO2, EXOSC2, ALMS1, PEX1, COL11A1

Column: 41467_2019_12917_MOESM9_ESM.xlsx-Macular_degeneration-BEST1
Caption: dystrophy (CRD), and other retinopathies was obtained from the retnet (RetNet, http://www.sph.uth.tmc.edu/RetNet/) (Supplementary Data **7**)  Supplementary Data 7
Genes (19): CFH, PRPH2, OTX2, GUCA1B, ELOVL4, PRDM13, FSCN2, ABCA4, RPGR, DRAM2, HMCN1, RP1L1, PROM1, IMPG1, EFEMP1, C1QTNF5, MFSD8, CTNNA1, TIMP3

Column: 41467_2019_12917_MOESM9_ESM.xlsx-cone_or_cone_rod_dystrophy-AIPL1
Caption: dystrophy (CRD), and other retinopathies was obtained from the retnet (RetNet, http://www.sph.uth.tmc.edu/RetNet/) (Supplementary Data **7**)  Supplementary Data 7
Genes (34): CEP78, GNAT2, GUCY2D, CNNM4, ADAM9, RIMS1, CDHR1, ATF6, CFAP410, TTLL5, GUCA1A, CNGA3, POC1B, CNGB3, UNC119, RPGR, RPGRIP1, CACNA2D4, CACNA1F, CFAP418, PRPH2, CERKL, SEMA4A, PDE6H, KCNV2, PITPNM3, ABCA4, RAX2, PDE6C, RAB28, PROM1, IFT81, CRX, RDH5

Column: 41467_2019_12917_MOESM9_ESM.xlsx-BBS-ADIPOR1
Caption: dystrophy (CRD), and other retinopathies was obtained from the retnet (RetNet, http://www.sph.uth.tmc.edu/RetNet/) (Supplementary Data **7**)  Supplementary Data 7
Genes (24): IFT27, INPP5E, TRIM32, BBS1, BBS10, LZTFL1, IFT172, KCNJ13, MKS1, MKKS, ARL6, BBS7, BBS2, CEP290, BBS4, BBS5, CFAP418, NPHP1, SDCCAG8, CEP19, BBIP1, BBS12, TTC8, BBS9

Column: 41467_2019_12917_MOESM9_ESM.xlsx-detec_disease_gene_233-ADIPOR1
Caption: dystrophy (CRD), and other retinopathies was obtained from the retnet (RetNet, http://www.sph.uth.tmc.edu/RetNet/) (Supplementary Data **7**)  Supplementary Data 7
Genes (232): CNGB1, FLVCR1, FZD4, RPE65, TRIM32, ELOVL4, RIMS1, TSPAN12, CTNNA1, BBS4, NPHP3, SLC24A1, IFT38, MFSD8, NEUROD1, PRPF3, MAPKAPK3, TTPA, TUBGCP4, RCBTB1, NEK2, TULP1, PRCD, HMCN1, COL2A1, CACNA2D4, ZNF513, CDHR1, POMGNT1, RDH12, RP1, NPHP4, PDE6B, DHDDS, SNRNP200, ARHGEF18, AGBL5, CLN3, EFEMP1, OPN1LW, TMEM237, IQCB1, CSPP1, RS1, PLK4, ACBD5, BBS2, NR2E3, RP2, NPHP1, OAT, HK1, RLBP1, RD3, SEMA4A, CEP290, CNGA1, INVS, BBS5, CERKL, IFT140, CC2D2A, MERTK, KCNV2, PLA2G5, BBS7, PRPF8, KIAA1549, GRK1, CAPN5, PRPS1, EXOSC2, TOPORS, CFH, DMD, DRAM2, PEX1, PGK1, CEP164, BEST1, HGSNAT, BBS1, CEP78, TREX1, ABCA4, CACNA1F, LZTFL1, ZNF408, USH2A, REEP6, CCT2, RDH11, IFT172, PDE6A, CFAP418, AHI1, LRIT3, TMEM216, GRM6, ROM1, TRNT1, PITPNM3, MAK, PCARE, RPGRIP1L, PDE6G, RPGRIP1, SLC7A14, OTX2, SAMD11, IMPG2, RP9, BBIP1, VCAN, ABCC6, EYS, DHX38, WDR19, CABP4, KCNJ13, PEX7, ATF6, MTTP, GNPTG, SDCCAG8, MKS1, RBP3, PRPF4, SPATA7, PANK2, CEP19, IMPG1, KLHL7, PRPF31, BBS10, CNGB3, PROM1, ARL3, FSCN2, RHO, CLRN1, PCYT1A, CRX, GNB3, PHYH, GUCA1A, SAG, GUCY2D, ATXN7, COL9A1, OPN1SW, TUB, POC1B, MTRFR, TIMP3, PRDM13, TRPM1, NDP, RB1, GNAT1, TUBGCP6, ADAMTS18, TTC8, AFG3L2, NRL, RPGR, RAX2, MVK, PRPF6, CNGA3, CFAP410, RGR, ALMS1, OFD1, BBS9, ARL2BP, JAG1, IMPDH1, CYP4V2, RGS9BP, IFT81, CHM, WFS1, GUCA1B, ADGRA3, RGS9, INPP5E, CRB1, AIPL1, CNNM4, LAMA1, ZNF423, TIMM8A, HMX1, CDH3, MFN2, RP1L1, PDE6C, ITM2B, AHR, BBS12, LRAT, HARS1, SLC25A46, ACO2, IFT27, POC5, IDH3B, ARL6, TTLL5, NBAS, OPA3, UNC119, WDPCP, PDE6H, KIF11, ADAM9, COL11A1, RBP4, FAM161A, PRPH2, LCA5, PEX2, GNAT2, RDH5, RAB28, GPR179, ASRGL1, NMNAT1, ABHD12, MKKS, PNPLA6
